Paper: PMC11831617
Gene lists read by software from the paper's tables and supplementary files (Rummagene). Names were converted to human gene symbols, whatever the organism studied; row order is not kept.

Column: v1.xml-Table_2-V2G_gene
Genes (12): NCAM1, TSNARE1, HLA-C, ARHGAP15, OPRM1, SLC9A8, FES, B3GLCT, CD47, TTC12, CPT2, CDH8

Column: v1.xml-Table_3-V2G_gene
Genes (8): TSNARE1, KCNIP2, ARHGAP15, SLC5A11, NCAM1, HLA-C, STMP1, RNF144B
